Paper: PMC6787028 (part 5 of 5)
Source: Rummagene, which extracts columns of genes from supplementary tables. Genes are given as human symbols even where the study used another organism, and not in the table's order.

Column: 41467_2019_12518_MOESM9_ESM.xlsx-Upset_plot-Unnamed_9
Caption: We also found that a significant number of these genes lose H3K4me3 peaks after m**6**  Supplementary Data 6
Genes (83): CDKN2D, ZNF567, ZNF207, SACM1L, TIGD4, ACTR5, SLC10A7, GTPBP8, CCDC14, PCYT1A, RAB33B, TMEM43, ARRDC3, STRADA, PNISR, SETD5, ZNF260, SAMSN1, PARP11, TEX2, GORAB, PAXBP1, CPAP, LRRC37A3, SMC4, EFCAB5, PLXDC2, ABRACL, HTRA2, SERBP1, H2BC11, MAD2L1, MED21, RFC3, VPS8, FUT1, CUL5, RCBTB2, MTPAP, DPH5, NCBP1, GLCE, TMED5, NEK1, IFT25, EXO5, GYPE, RIPOR3, STRAP, LRBA, NRROS, AFG1L, TMA16, ZCWPW2, MANF, PDXDC1, FTSJ3, GAB1, UFL1, THBS1, APOLD1, UQCRH, RING1, MTSS1, H3C7, XRN1, CNOT4, DNAJC3, RNF220, RWDD1, DCAF12, USP38, MAML3, MANSC1, LPCAT3, HEATR6, RPF2, B3GNT2, ARPC4, IGFBP5, EIF2AK4, COMMD7, NR4A3

Column: 41467_2019_12518_MOESM9_ESM.xlsx-Upset_plot-Unnamed_10
Caption: We also found that a significant number of these genes lose H3K4me3 peaks after m**6**  Supplementary Data 6
Genes (73): AKAP13, CCT4, NEK4, ZNF416, UBE4B, CLDND1, PEX5, GABARAPL2, BRK1, RNF217, OTUB1, RSPH3, CAPNS1, OTUD4, SNAPC2, GPATCH1, ENTPD6, CDV3, PLRG1, SLC29A1, TRPC1, MRPL22, IKBKB, TMEM192, POP4, HMGB1, ANKHD1, MRPL1, LRRC2, BTG3, C16orf46, SEC63, ATL2, EXOSC4, RFC4, P4HB, EIF3A, PBXIP1, YBX3, TRMT10C, C8orf76, AK2, ETV7, TMA7, FOXN2, MESD, PIH1D1, ZNF264, ERCC1, CDADC1, PPP1R9B, PHC1, NOL11, SNTA1, GCLM, MRPL58, SIK2, RCC1, FAM161A, NUFIP1, PCSK4, HEXIM2, SELENOW, RBM5, DCLRE1C, LYN, REPS1, DHDDS, LRRC8B, MRPL21, ABCA7, MRPL45, MED1

Column: 41467_2019_12518_MOESM9_ESM.xlsx-Upset_plot-Unnamed_11
Caption: We also found that a significant number of these genes lose H3K4me3 peaks after m**6**  Supplementary Data 6
Genes (49): RTN3, TMUB2, LMLN, OSR2, CA13, H2BC9, TMEM126B, ARL3, TAF11, SERPINI1, HMGN4, ZNF436, DYNLT2, TRAPPC6A, PDCD10, HAUS2, SRPRA, TMEM129, S100PBP, RAB4B, SYNJ1, AGPAT1, UNC5CL, POLR1C, PPP2R1B, DENND4C, DNAJB4, RALY, RHAG, TGS1, TRIM39, RPL4, AURKA, SUPT6H, FPGT, NDUFA9, AASDHPPT, POLR3GL, RNF121, UTP14C, UHRF2, PPME1, EFTUD2, ZNF225, CRYZL1, CDCA3, ICAM5, TBP, SNAPC3

Column: 41467_2019_12518_MOESM9_ESM.xlsx-Upset_plot-Unnamed_12
Caption: We also found that a significant number of these genes lose H3K4me3 peaks after m**6**  Supplementary Data 6
Genes (34): MTF2, MTERF3, STK3, ATG16L2, PRCP, AUP1, COPS7B, UBA5, LIN28B, LRRC28, IKZF1, TCP1, TOGARAM1, CSPP1, TRAPPC11, CEP44, ID1, ETV1, TUBG1, CENPX, MDH1, KPNA5, DR1, NOTCH2, PCNX3, MINDY2, THAP9, MIER1, PSMC5, ARHGAP11B, USP35, LRRC34, TMEM68, SLFN11

Column: 41467_2019_12518_MOESM9_ESM.xlsx-Upset_plot-Unnamed_13
Caption: We also found that a significant number of these genes lose H3K4me3 peaks after m**6**  Supplementary Data 6
Genes (8): NBPF10, GBP1, STAM, KIAA0319L, ETS2, MSL2, RUNX1T1, BAMBI

Column: 41467_2019_12518_MOESM9_ESM.xlsx-Upset_plot-Unnamed_14
Caption: We also found that a significant number of these genes lose H3K4me3 peaks after m**6**  Supplementary Data 6
Genes (6): EVA1C, ETV6, GPX4, COA4, USP25, MEN1
